Gene lists read by software from the paper's tables and supplementary files (Rummagene). Names were converted to human gene symbols, whatever the organism studied; row order is not kept.

Genes (58): ANOS1 HHIP CDH13 VCAM1 DPT DOK5 CDC42EP3 CHI3L1 PAPPA TC2N CRTAC1 STEAP4 THBS4 ITGB8 PIEZO2 F5 TNC SULF1 MMP2 ASPN PDE3B LAMA4 DLX3 MAMDC2 C1orf54 MYO1B NTN4 MYLK WLS CHI3L2 RBPMS SLC16A9 EGR2 GJA1 EFEMP1 PDGFA OGN FGL2 ZEB2 UBASH3B SEMA3A PAMR1 HTRA4 PTPRD B3GALT1 ZNF778 SVEP1 CORIN SETBP1 CAPN6 IGFBP5 LPCAT2 HRH1 FAP PDE1A CLIC2 ZNF814 RND1
Column: v1.xml-Table_1-SUPERFICIAL_ZONE_UP

Genes (19): COL10A1 BMPER VAV3 FGFR2 OGN COLGALT2 TNC SPP1 THBS4 PRG4 EFEMP1 SLC7A5 F13A1 PALMD CHI3L1 PDE3B SLC44A2 CNMD IBSP
Column: v1.xml-Table_2-Gene_Symbol

Paper: PMC3558601
